Source: Rummagene, which extracts columns of genes from supplementary tables. Genes are given as human symbols even where the study used another organism, and not in the table's order.

Genes (158): ABCC9 ADAMTS4 AGT ANXA1 ARID5B ARL5B ATP5F1B BCL10 BCLAF1 BET1L BGN BIRC3 C1R C1orf56 CALD1 CALM3 CCL2 CD44 CDKN1A CEBPB CEBPD CITED2 CLIC1 CNN3 COX6B1 COXFA4L2 CPE CRYAB CXCL1 CYGB DEGS1 DNAJB1 DNAJB6 DPP8 EBF2 EEF1A1 EGFLAM EIF1AX EIF3K EIF4A1 EIF5B EPS8 FAM162B FFAR2 FFAR3 FN1 FOS GADD45B GEM GJA4 GUCY1A1 GUCY1A2 HIGD1B HNRNPA1 HNRNPC HNRNPU HSP90AA1 HSP90AB1 HSPA1A HSPA1B HSPA5 HSPE1 IFI6 IFT43 IGFBP5 IGFBP7 IL6 ISG15 ITPRID2 JUN KCNJ8 KDM3B KIAA1217 LAMTOR4 LGALS1 LMNA MANSC1 MAP1B MICOS10 MICOS13 MRPL17 MT1A MYC MYL2 MYL9 MYO1B NAMPT NBEAL1 NPM1 NR2F2 NUCKS1 NUDC PEBP1 PLA2G5 PMP22 PPIA PPP1R15A PPP1R9B PRXL2A PTGES3 RAN RBM3 RGS16 RGS5 RPL10 RPL13 RPL13A RPL18 RPL19 RPL23 RPL26 RPL28 RPL30 RPL5 RPLP0 RPLP2 RPS10 RPS11 RPS12 RPS17 RPS2 RPS23 RPS25 RPS3A RPS6 RPS9 RPSA RSL24D1 RTL8A S100A8 S100A9 SAT1 SELE SEPTIN7 SLC12A2 SLC25A6 SLC35F6 SOD3 SPCS2 SRSF3 SSBP1 STEAP4 TAGLN TCIM TCP1 TFPI TIMP1 TPT1 TRAPPC3 TRIM56 TWF1 TYMP UBE2I UQCRH VIM VMP1 WTAP ZFP36L1
Column: Table1.xlsx-hca_ffar_deg_ec-Unnamed_6

Genes (455): ACTB ACTG1 AIDA AIF1 ANKRD44 ANP32B ANXA1 ANXA5 AP1S2 AP2M1 AP2S1 APLP2 APOBEC3A APPL1 ARHGAP15 ARHGAP5 ARL4A ARPC3 ARPC5 ATF3 ATOX1 ATP1A1 ATP1B3 ATP5F1A ATP5F1E ATP5MC2 ATP5ME ATP5MG ATP5MJ ATP5MK ATP6AP2 ATP6V0B BBLN BCL2A1 BHLHE40 BLVRB BMP2K BRI3 BST2 BTG3 C1QA C1QB C1QC C3AR1 C5AR1 CALM2 CAMLG CAPNS1 CBX3 CCL4L2 CCND3 CCNI CCNL1 CD14 CD163 CD300E CD36 CD48 CD63 CD68 CD74 CD83 CD93 CDK5RAP2 CDKN1A CEBPB CEBPD CHMP1B CKS2 CLEC7A CMTM6 COPS9 COTL1 COX14 COX5B COX6C COX7A2 COX7C COX8A CPEB4 CREM CSNK1A1 CST3 CSTB CTSB CTSD CTSL CTSS CTSZ CXCL2 CYB5R3 CYBB DAB2 DAZAP2 DDX39B DNAAF9 DNAJA1 DNAJA4 DNAJB1 DNAJB4 DNAJC7 DPP8 DUSP1 DUT DYNLL1 EEF1A1 EEF1D EIF1 EIF3I EIF3K EIF4A3 EIF4G2 EIF5 ELOB EMG1 EMP3 ENO1 ERP29 F13A1 FABP4 FABP5 FAU FCER1G FCGR2A FCN1 FFAR2 FFAR3 FGL2 FGR FHOD1 FKBP1A FLNA FOS FOSB FTH1 FTL FXYD6 G0S2 GABARAPL1 GADD45B GALNT1 GAPDH GLRX GLUL GNAI2 GNB2 GNG5 GPR183 GPX4 GRN GSDMD GSN GYPC H2AJ H2AZ1 H3-3A H3-3B H4C3 HADHA HAX1 HERPUD1 HIF1A HLA-DMA HLA-DPA1 HLA-DPB1 HLA-DQB1 HLA-DRA HLA-DRB1 HMGB2 HMGN2 HMOX1 HNRNPH3 HSBP1 HSP90AA1 HSP90AB1 HSP90B1 HSPA1A HSPA1B HSPA6 HSPB1 HSPD1 HSPE1 HSPH1 IDS IER5 IFI27 IFI27L2 IFI6 IFITM2 IFITM3 IGFBP4 IMPDH1 INSIG1 ISG15 JAML JPT1 JUN JUND KDELR2 KIF1C KLF4 KLF6 KPNA1 LAPTM4A LCP1 LDHB LGALS1 LILRA5 LMNA LSM5 LST1 LTB LY6E LY96 LYN LYVE1 LYZ MAD2L1 MAF MAFB MAP1LC3B MARCKS MARCO MAT2A MCL1 MED30 METRNL MGP MGST3 MICOS10 MRPL34 MRPS11 MRPS15 MS4A4A MS4A6A MS4A7 MT-ATP6 MT-CO1 MT-CO2 MT-ND1 MT-ND2 MT-ND3 MT-ND4 MT-ND5 MT2A MXD1 MYL12B MYL6 MYL7 NAMPT NAP1L1 NDUFA11 NDUFB1 NDUFB11 NDUFS7 NENF NICOL1 NOP10 NPC2 NPTN NR4A1 NR4A2 NUCKS1 NUDT1 OAZ1 OPTN PA2G4 PARL PCBP1 PCBP2 PCLAF PCNA PET100 PFDN5 PGAM1 PIP4K2A PITPNC1 PLAUR PLIN2 PLTP PLXND1 POLR2L PPDPF PPIA PPP1CB PPP1R15A PSAP PSMA4 PSMA7 PSMB5 PSMD8 PTDSS1 PTMA PTOV1 PTPRC PYHIN1 QKI RAB5C RAC1 RBM47 RBX1 RGS2 RGS5 RHOB RHOG RNASE1 RNASET2 RNF7 ROMO1 RP2 RPL10A RPL12 RPL13A RPL18A RPL21 RPL22 RPL23 RPL26 RPL27 RPL27A RPL28 RPL30 RPL32 RPL34 RPL35 RPL35A RPL36 RPL36A RPL36AL RPL37 RPL37A RPL38 RPL39 RPL41 RPL9 RPLP1 RPLP2 RPS10 RPS11 RPS12 RPS13 RPS15 RPS15A RPS16 RPS17 RPS20 RPS21 RPS23 RPS24 RPS25 RPS26 RPS28 RPS29 RPS8 RPS9 S100A10 S100A11 S100A4 S100A6 S100A8 S100A9 SAT1 SDCBP SEC61G SELENOK SELENOP SERF2 SERPINA1 SH3BGRL SH3BGRL3 SHMT2 SHPRH SKA2 SKAP1 SLC11A1 SLC25A32 SLC25A4 SLC25A5 SLC67A1 SLIRP SMC4 SMCO4 SMIM29 SNRPD2 SNX3 SPI1 SPRED1 SQOR SRGN SRP72 SRSF3 STAB1 STAT4 STMN1 STXBP2 SYTL3 TAGLN2 TGFBI THBS1 THEMIS2 TIMM8B TIMP1 TIMP2 TIMP3 TK1 TLR2 TMBIM6 TMEM14C TMEM230 TMSB10 TMSB4X TOB1 TOMM7 TPM1 TPP1 TPT1 TRA2B TRIM4 TSPO TTF1 TUBA1A TUBA1B TUBB TXN TYMP TYROBP UBA52 UBC UBE2D3 UBE2N UBL5 UCP2 UQCR10 UQCR11 VAMP8 VCL VIM VPS28 VSIG4 WAS WBP11 WDR1 YBX1 YBX3 YTHDC2 YWHAB YWHAH YWHAZ ZEB2 ZFAND2A ZFAND5 ZFP36 ZFP36L1 ZNF655 ZNHIT3
Column: Table1.xlsx-hca_ffar_deg_lym-gene

Genes (691): AAK1 ABCA1 ABI3 ABRACL ACAP2 ACTB ACTG1 ADA ADAP2 ADGRE5 AFF1 AGFG1 AIF1 AKAP13 ALOX5 ANKRD11 ANKRD12 ANKRD44 ANXA5 AOAH AP2A2 AP2S1 APOBEC3A AQP9 AREG ARHGAP15 ARHGAP18 ARHGAP24 ARHGAP26 ARHGDIB ARID1B ARL15 ARL4A ARLN ARPC1B ARPC2 ARPC3 ARPC4 ARPC5 ASAH1 ASAP1 ASH1L ATF3 ATG7 ATP1A1 ATP1B3 ATP5F1B ATP5F1D ATP5F1E ATP5MC2 ATP5MC3 ATP5MF ATP5MG ATP5MJ ATP5MK ATP5PO ATP6V0B ATP6V1F ATP6V1G1 ATP8B4 ATXN1 B2M BACH1 BAG3 BASP1 BAZ2B BCAS2 BCL2A1 BID BIRC3 BIRC6 BLOC1S1 BMP2K BRI3 BTF3 BTG1 C1QA C1QB C1QC C1orf162 C5AR1 CACYBP CALM1 CALM2 CALM3 CAMK1D CAP1 CARD16 CASP1 CCDC91 CCL20 CCL3 CCL4 CCL4L2 CCNI CD163 CD300E CD37 CD48 CD52 CD55 CD63 CD68 CD69 CD74 CD83 CDC42 CEBPB CEBPD CELF1 CELF2 CEMIP2 CFL1 CFP CHCHD2 CHD9 CHMP1B CHST11 CKS2 CLEC2B CLIC1 CLK1 CMIP CMTM6 COLEC12 COMMD10 COP1 CORO1A COTL1 COX4I1 COX5B COX6A1 COX6B1 COX6C COX7A2 COX7B COX7C COX8A COXFA4 COXFA4L3 CPM CST3 CSTA CSTB CTSC CTSD CTSH CTSS CUX1 CXCL16 CXCL2 CXCL8 CXCR4 CYBA CYBB CYCS CYRIB CYTIP DDIT4 DDX3X DENND1A DIAPH2 DNAAF9 DNAJA1 DNAJA4 DNAJB1 DNAJB4 DOCK2 DOCK4 DOCK8 DOK2 DPYD DRAP1 DUSP1 DUSP2 DYNLL1 EEF1A1 EEF1B2 EEF1D EEF2 EFHD2 EIF1 EIF3K EIF4A3 EIF4G2 EIF4G3 ELF2 ELMO1 ELOB EMP1 EMP3 ENO1 EPB41L3 EPS15 EREG ETV6 EVI2B EXOC4 F13A1 FAU FBP1 FBXO11 FCER1G FCGR3A FCHSD2 FCN1 FFAR2 FFAR3 FGD4 FGL2 FGR FKBP1A FKBP5 FLI1 FMN1 FMNL2 FNDC3B FOS FOSB FOSL2 FOXN3 FOXO3 FOXP1 FPR2 FRMD4A FRMD4B FTH1 FTL FXYD5 G0S2 GAB2 GADD45B GAPDH GAS7 GBP1 GHITM GLUL GMFG GNAI2 GNAQ GNG5 GOLGA4 GPR183 GPR42 GPSM3 GPX4 GRINA GRN GSN GSTO1 GSTP1 GUK1 H2AZ1 H3-3A H3-3B HBEGF HCST HDAC9 HERPUD1 HES4 HIGD2A HLA-A HLA-B HLA-C HLA-DMA HLA-DPA1 HLA-DPB1 HLA-DQA1 HLA-DQB1 HLA-DRA HLA-DRB1 HLA-DRB5 HLA-E HLA-F HMGN2 HMOX1 HNRNPA1 HSBP1 HSP90AA1 HSP90AB1 HSPA1A HSPA1B HSPA5 HSPA6 HSPA8 HSPB1 HSPD1 HSPE1 HSPH1 ICAM1 ID2 ID3 IER2 IER3 IER5 IFI27 IFI30 IFI6 IFITM2 IFITM3 IGSF6 IL10 IL1B INSIG1 IQGAP2 IRF7 ISG15 ISG20 ITGB2 ITM2B ITPR2 ITSN1 ITSN2 JARID2 JMJD1C JPT1 JUN JUNB JUND KANSL1 KLF2 KLF4 KLF6 KMT2C LAMTOR4 LAPTM5 LCP1 LDHA LDLRAD4 LGALS1 LGALS3 LGMN LILRA1 LILRA5 LILRB2 LIMD2 LITAF LPP LRMDA LRP1 LRRC25 LSP1 LST1 LTA4H LUC7L3 LY6E LYVE1 LYZ MACF1 MAML2 MAML3 MAN1A1 MARCHF1 MARCKS MBNL1 MCL1 MCTP1 MED13L MEF2A MEF2C MERTK MKNK1 MNDA MRC1 MRPL18 MS4A6A MS4A7 MSR1 MT-ATP6 MT-CO1 MT-CO2 MT-CO3 MT-CYB MT-ND1 MT-ND2 MT-ND3 MT-ND4 MT-ND5 MT2A MTPN MTSS1 MXD1 MYCBP2 MYL12A MYL12B MYL6 MYO5A N4BP2L2 NACA NAIP NAMPT NAP1L1 NCOA1 NCOA3 NDUFA1 NDUFB1 NEDD8 NFIL3 NFKBIA NFKBIZ NICOL1 NINJ1 NIPBL NKG7 NOP10 NOP53 NPC2 NPM1 NR4A1 NR4A2 NRP1 NUMB OAZ1 OST4 PABPC1 PAG1 PBRM1 PCBP1 PET100 PFDN5 PFN1 PGK1 PIAS1 PICALM PIP4K2A PLAC8 PLAUR PLEK PLIN2 PLTP PLXDC2 PMAIP1 PNRC1 POLR1F POLR2L POMP PPIA PPIF PPP1R15A PPP3CA PRDX1 PRELID1 PRKAG2 PRR13 PSAP PSMA7 PSMB8 PSMB9 PSME1 PSME2 PTGES3 PTMA PTP4A2 PTPN6 PTPRC PTPRJ PYCARD QKI RABGAP1L RAC1 RAC2 RACK1 RAP1B RASA2 RASGEF1B RASSF5 RB1 RBM3 RBM47 RBM6 RBMS1 RBPJ REL RERE RGL1 RGS1 RGS2 RHOA RHOB RHOG RILPL2 RIN2 RIPK2 RNASE1 RNASET2 RNF130 RNF149 RPL10 RPL10A RPL11 RPL12 RPL13 RPL13A RPL14 RPL15 RPL17 RPL18 RPL18A RPL19 RPL21 RPL22 RPL23 RPL23A RPL24 RPL26 RPL27 RPL27A RPL28 RPL29 RPL3 RPL30 RPL31 RPL32 RPL34 RPL35 RPL35A RPL36 RPL36A RPL36AL RPL37 RPL37A RPL38 RPL39 RPL4 RPL41 RPL5 RPL6 RPL7 RPL7A RPL8 RPL9 RPLP0 RPLP1 RPLP2 RPS10 RPS11 RPS12 RPS13 RPS14 RPS15 RPS15A RPS16 RPS17 RPS18 RPS19 RPS2 RPS20 RPS21 RPS23 RPS24 RPS25 RPS26 RPS27 RPS27A RPS28 RPS29 RPS3 RPS3A RPS4X RPS5 RPS6 RPS7 RPS8 RPS9 RPSA RUNX1 S100A10 S100A11 S100A12 S100A4 S100A6 S100A8 S100A9 SAP18 SARAF SAT1 SBF2 SDCBP SELENOK SELENOP SERF2 SERP1 SERPINA1 SERPINB1 SERPINB9 SH3BGRL3 SIPA1L1 SLC1A3 SLC25A3 SLC25A5 SLC25A6 SLC2A3 SLC8A1 SLC9A9 SLCO2B1 SNX18 SNX29 SOCS3 SOD1 SPI1 SPIDR SPRED1 SQSTM1 SRGAP2 SRGN SRP14 SSH2 STAB1 STAG1 STARD13 STX11 STXBP2 SUB1 SUMO2 SYK TBC1D14 TBC1D22A TBC1D5 TBXAS1 TCF12 TCF4 TENT2 TGFBI TGFBR2 THBS1 TIMP1 TKT TMA7 TMBIM4 TMBIM6 TMSB10 TMSB4X TNFAIP3 TNFRSF1B TNFSF13B TNRC6B TNS3 TOMM7 TPI1 TPM3 TPT1 TRIO TRPS1 TSC22D3 TSPO TTN TUBA1A TUBA1B TXNIP TYMP TYROBP UBA52 UBB UBC UBE2E2 UBL5 UCP2 UPP1 UQCR10 UQCR11 UQCRB UQCRH USP15 USP34 VAMP5 VAMP8 VASP VCAN VIM VPS13C VSIG4 VSIR WARS1 WDFY2 WDFY3 XBP1 YBX1 YBX3 YPEL5 YWHAB ZBTB20 ZEB2 ZFAND2A ZFAND3 ZFAND5 ZFHX3 ZFP36 ZFP36L1 ZFP36L2 ZNF331 ZSWIM6
Column: Table1.xlsx-hca_ffar_deg_mye-gene

Genes (1054): A2M A4GALT ABCA6 ACP2 ACTA2 ACTB ACTG1 ADA ADAMTS1 ADAMTS12 ADAMTS4 ADAMTS9 ADAMTSL3 ADGRB3 ADIRF ADISSP ADRA2B AFF1 AGAP1 AGT AGTR1 AHSA1 AKAP13 AKT3 ALDOA ALKBH7 ANAPC16 ANKRD17 ANKS1A ANXA2 ANXA5 ANXA6 AOC3 AOPEP AP2M1 APBB2 APOD APOLD1 APRT ARF1 ARFRP1 ARHGAP10 ARHGAP15 ARHGAP26 ARHGAP42 ARHGAP6 ARHGDIA ARHGDIB ARHGEF7 ARID1B ARL2 ARL6IP4 ARL8A ARLN ARPC2 ARPC3 ARPC5 ARPC5L ASAH1 ASAP1 ASH1L ATF3 ATF4 ATF7IP2 ATL3 ATP1B3 ATP5F1A ATP5F1B ATP5F1C ATP5F1D ATP5F1E ATP5MC2 ATP5MC3 ATP5MF ATP5MG ATP5MJ ATP5MK ATP5PB ATP5PF ATP5PO ATP6AP1 ATP6AP2 ATP6V0E1 ATP6V1G1 AUTS2 B2M B3GALT4 BAZ2B BCAM BCAP31 BCAS3 BCL7B BEX3 BGN BIRC6 BLVRB BMP5 BNIP3L BOLA3 BRMS1 BSG BST2 BTBD9 BTF3 BTG1 BTG2 BTG3 C11orf96 C12orf57 C14orf119 C1QBP C1QTNF1 C1R C1S C1orf54 C5orf24 CACNA1C CACNA2D1 CACNB2 CALD1 CALHM5 CALM1 CALM2 CALR CAMK2D CAMK2N1 CAMLG CAPNS1 CAV1 CAVIN1 CAVIN2 CAVIN3 CBFA2T3 CBLB CBX6 CCDC107 CCDC85B CCL2 CCT3 CCT4 CCT5 CCT7 CD151 CD163L1 CD164 CD248 CD302 CD38 CD59 CD63 CD81 CD9 CDC37 CDC42BPA CDC42EP2 CDC42EP4 CDKN1A CDKN1B CEBPB CEBPD CENPT CERS6 CFL1 CH25H CHCHD10 CHCHD2 CHD9 CHID1 CHMP2A CHMP2B CHP1 CHURC1 CIAO2B CIRBP CLEC11A CLIC1 CLK4 CLMN CLSTN1 CNBP CNN3 CNP CNPY2 COL3A1 COLEC11 COPE COX4I1 COX4I2 COX5B COX6A1 COX6B1 COX6C COX7A1 COX7A2 COX7B COX7C COX8A COXFA4L2 CPE CPM CRIP2 CRK CRYZ CST3 CTDNEP1 CTSA CTSC CTSD CWC15 CXCL12 CXCL2 CYB5R3 CYBA CYC1 CYCS CYGB CYTH3 DAAM2 DACH1 DAD1 DDOST DDX20 DDX3X DEAF1 DEGS1 DENND2A DHRS4L2 DHRS7 DIAPH2 DKC1 DLC1 DMD DNAJA1 DNAJA2 DNAJB1 DNAJB12 DNTTIP1 DOCK6 DPYD DRAP1 DST DSTN DUSP1 DYNLL1 DYNLRB1 DYNLT3 EBF1 EBF2 ECM1 EDF1 EDNRA EDNRB EEF1A1 EEF1B2 EEF1D EEF2 EFHD1 EFS EGFLAM EGR1 EHD2 EID1 EIF1 EIF1AX EIF1B EIF2B4 EIF3E EIF3I EIF3K EIF4A1 EIF4A2 EIF4A3 EIF4G2 EIF4G3 EIF5A EIF6 ELF2 ELOB ELOC ELP1 EMC3 EMC6 EMILIN1 EMP3 ENO1 EPB41L2 EPHX1 EPS8 ERC1 ESAM EVA1B EVA1C EXOC4 EXOC7 EXOSC2 FABP4 FABP5 FAF1 FAM177A1 FAM217B FAM3A FAM3C FAM43A FAU FFAR2 FFAR3 FHL2 FIGN FILIP1 FIS1 FKBP1A FKBP5 FKBP8 FNBP1L FNDC3B FOS FOSB FRMD3 FRY FSTL3 FTH1 FTL FTSJ1 FUNDC2 FXYD6 GADD45B GADD45GIP1 GALE GAPDH GAS6 GBGT1 GDI2 GGT5 GHITM GJA4 GLO1 GLOD4 GLRX5 GNAI2 GNAS GNB2 GNG11 GNPTG GOLGA7 GORASP2 GOSR2 GPAT2 GPATCH8 GPC1 GPHN GPR42 GPX4 GRINA GRK5 GRN GSN GSTO1 GSTP1 GUCD1 GUCY1A1 GUCY1A2 GUK1 GUSB H2AZ1 H3-3A H3-3B HADHB HDAC1 HERC1 HES1 HES4 HIGD2A HINT1 HIP1 HIPK2 HLA-A HLA-B HLA-C HLA-E HMGB1 HMGN2 HNRNPA1 HNRNPA2B1 HNRNPA3 HNRNPF HNRNPH2 HNRNPK HOPX HPRT1 HSP90AA1 HSP90AB1 HSP90B1 HSPA1A HSPA1B HSPA5 HSPA8 HSPB1 HSPD1 HSPE1 HTATIP2 HTT ID3 IDH3G IER2 IER5L IFI16 IFI27 IFI6 IFITM1 IFITM2 IFITM3 IGFBP2 IGFBP4 IGFBP5 IGFBP7 IL32 IL33R IMMP2L IMMT IMP3 INAFM1 INPP4B INPP5B ISG15 ISOC2 IST1 ISYNA1 ITGB1 ITM2B ITM2C ITPR1 JMJD1C JUN JUNB JUND KALRN KANK1 KANSL1 KCNAB1 KCNJ8 KDELR1 KDM6B KIAA1143 KLF2 KLF9 KLHDC8B KMT2A KMT2C LAMA2 LAMB2 LAMP2 LAMTOR1 LAP3 LAPTM4A LARP7 LDB3 LDHA LDHB LEPROT LGALS1 LGALS3 LHFPL6 LMAN1 LMAN2 LMNA LOXL2 LPL LPP LRP4 LRRC32 LSM10 LSM12 LSM5 LY6E MACF1 MAGED2 MAML2 MAP1LC3A MAP4 MAP4K4 MARCKSL1 MAST4 MBD3 MBD5 MBIP MBNL1 MCCC1 MDH2 MED13L MEF2A MEF2C MFGE8 MGLL MGMT MGP MGST3 MICOS10 MICOS13 MID1IP1 MIEN1 MKLN1 MORF4L1 MPC2 MPZ MRFAP1 MRPL14 MRPL54 MRPL55 MRPL9 MRPS28 MRTFA MRTFB MRTO4 MSRB3 MT-ATP6 MT-CO1 MT-CO2 MT-CO3 MT-CYB MT-ND1 MT-ND2 MT-ND3 MT-ND4 MT-ND4L MT-ND5 MT1A MT1E MT1M MT1X MT2A MTHFD1 MTHFD2 MTHFR MUL1 MVB12A MVD MYADM MYC MYL12A MYL12B MYL6 MYL9 MYLIP MZT2B N4BP2L2 NACA NAMPT NAXE NBEAL1 NBL1 NBR1 NCOA1 NCOA2 NDN NDRG2 NDUFA1 NDUFA11 NDUFA13 NDUFA2 NDUFAB1 NDUFAF3 NDUFB10 NDUFB2 NDUFB4 NDUFB7 NDUFB8 NDUFB9 NDUFC2 NDUFS5 NDUFS6 NDUFV3 NEDD8 NENF NF1 NFIA NFIB NFIL3 NFKBIA NGF NHERF2 NHP2 NIBAN2 NLGN1 NME1 NOP53 NOSTRIN NPM1 NQO1 NR3C2 NR4A1 NRP1 NSA2 NTMT1 NUBP2 NUCKS1 NUCLEOLIN NUPR1 OAZ1 OAZ2 OST4 OSTM1 OTUB1 P4HB PACSIN2 PAN3 PARD3 PARK7 PARP9 PBX1 PCBP1 PCDHB16 PCOLCE PDCD5 PDE10A PDE1A PDE1C PDE3A PDE7B PDE8A PDGFRB PDLIM1 PDLIM5 PDXDC1 PDZD2 PEBP1 PFDN2 PFDN5 PFDN6 PFN1 PGAM1 PGK1 PGRMC1 PHB2 PHKG1 PHLDA1 PIN1 PKM PKN1 PLA2G5 PLAC9 PLCB4 PLCE1 PLCL1 PLEKHJ1 PMEPA1 PNMA1 PNPLA2 PNPLA8 PNRC1 POLR2A POLR2L POMP POR PPA1 PPDPF PPHLN1 PPIA PPIB PPOX PPP1CA PPP1R14A PPP1R15A PRDX1 PRDX2 PRDX4 PRDX5 PRDX6 PRKG1 PRKN PRKRA PRMT9 PROS1 PRPF38B PRXL2A PSAP PSD3 PSENEN PSMA1 PSMA4 PSMA5 PSMA7 PSMB1 PSMB3 PSMB5 PSMB6 PSMC4 PSMD3 PSMD4 PSMD8 PSME1 PTBP1 PTEN PTGES3 PTH1R PTK2 PTMA PTMS PTPRA PTPRG PTPRK RAB11B RAB6A RABAC1 RAC1 RACK1 RAD51B RAF1 RAN RAPGEF2 RAPGEF5 RAPH1 RARA RASAL2 RASD1 RB1 RBM3 RBM4 RBM6 RBM8A RBMS1 RBMS3 RBP7 RBPMS RBX1 RCAN2 REEP5 RERE REV3L RFK RGL3 RGS16 RGS5 RHOA RHOB RHOC RIC8A RIPOR3 RNF152 RNF187 RNF7 RNH1 RORA RPL10 RPL10A RPL11 RPL12 RPL13 RPL13A RPL14 RPL15 RPL17 RPL18 RPL18A RPL19 RPL21 RPL22 RPL23 RPL23A RPL24 RPL26 RPL27 RPL27A RPL28 RPL29 RPL3 RPL30 RPL31 RPL32 RPL34 RPL35 RPL35A RPL36 RPL36A RPL36AL RPL37 RPL37A RPL38 RPL39 RPL4 RPL41 RPL5 RPL6 RPL7 RPL7A RPL8 RPL9 RPLP0 RPLP1 RPLP2 RPN2 RPS10 RPS11 RPS12 RPS13 RPS14 RPS15 RPS15A RPS16 RPS17 RPS18 RPS19 RPS19BP1 RPS2 RPS20 RPS21 RPS23 RPS24 RPS25 RPS26 RPS27 RPS27A RPS27L RPS28 RPS29 RPS3 RPS3A RPS4X RPS5 RPS6 RPS7 RPS8 RPS9 RPSA RRAGB RRAS RTN4 RYR2 S100A10 S100A11 S100A6 S1PR3 SAP18 SAR1A SARS1 SAT1 SBF2 SCAF1 SCN7A SCP2 SDCBP SDHAF2 SDHD SEC61B SEC61G SELENOH SELENOK SELENOM SELENON SELENOP SELENOT SEMA4C SEMA5A SEPTIN11 SEPTIN7 SERBP1 SERF2 SERPING1 SERPINH1 SERPINI1 SET SETBP1 SETD5 SFT2D1 SGCE SH3BGRL SH3BGRL3 SH3RF1 SKIC8 SKP1 SLC16A12 SLC17A5 SLC25A3 SLC25A4 SLC25A5 SLC25A6 SLC2A3 SLC39A1 SLC39A11 SLC39A7 SLC8A1 SMARCC2 SMIM15 SMPD1 SMPX SMTN SNCG SNRNP200 SNRPB SNRPD2 SNRPD3 SNRPE SNU13 SNX3 SOCS3 SOD1 SOD3 SOX5 SPAG7 SPARC SPARCL1 SPATC1L SPECC1 SPRED1 SPTBN1 SRGN SRI SRP14 SRPRA SRSF10 SRSF2 SRSF3 SRSF7 SRSF9 SSBP2 SSH2 SSR2 SSR4 SSTR2 SSU72 STAG1 STEAP4 STING1 STK25 STK3 STK39 STOM STOML2 STX12 SUB1 SUMO2 SUPT4H1 SURF2 TACC1 TAGLN TAGLN2 TALDO1 TBC1D10A TBC1D5 TBCB TBL3 TCEAL9 TCF12 TCIM TDG TECR TGFB1I1 TGFBI THBS4 TIMM13 TIMP1 TINAGL1 TJAP1 TJP1 TLE5 TM4SF1 TMA7 TMBIM1 TMBIM4 TMBIM6 TMC4 TMED2 TMEM183A TMEM204 TMEM218 TMEM219 TMEM222 TMEM223 TMEM230 TMEM258 TMEM50A TMEM59 TMSB10 TMSB4X TMTC1 TNFRSF1A TNRC6A TNRC6B TNS1 TOMM20 TOMM7 TPI1 TPM2 TPPP3 TPT1 TRAK1 TRAPPC1 TRIP4 TRMT112 TSC22D1 TTC17 TTC28 TTN TUBA1A TUBA1B TUBB TUBB4B TUFM TXN TXNIP TYMP UBA1 UBA52 UBB UBC UBE2D1 UBE2E2 UBE2Q1 UBL5 UBXN1 UGGT2 UNC5C UQCR11 UQCRB UQCRC2 USP34 UTRN VAMP2 VAMP5 VASP VAT1 VDAC1 VDAC2 VIM VMP1 VPS13D VPS28 VPS72 VWF WBP2 WBP4 WDR1 WNT6 WWOX XRCC6 YAF2 YBX1 YBX3 YWHAB ZBTB16 ZBTB20 ZDHHC5 ZEB1 ZEB2 ZFAND3 ZFHX3 ZFP36 ZFP36L1 ZFPM2 ZNF143 ZNF22 ZNF333 ZNF638 ZNF701 ZNHIT1
Column: Table1.xlsx-hca_ffar_deg_pc-gene

Genes (779): ACTB ACTG1 ADAMTS4 ADGRB3 ADIRF AGT AHCYL1 AIP ALDOA ALKBH7 ANXA2 ANXA5 AOC3 APBB2 APEX1 APOE APOLD1 AQP1 ARF1 ARHGDIB ARHGEF25 ARL2 ARL6IP1 ARLN ARPC1A ARPC2 ARPC4 ASAH1 ATF3 ATF4 ATG101 ATP5F1A ATP5F1B ATP5F1C ATP5F1D ATP5F1E ATP5MC2 ATP5MC3 ATP5ME ATP5MF ATP5MG ATP5MJ ATP5MK ATP5PD ATP5PO ATP6V0B ATP6V1E1 ATP6V1G1 ATRAID AURKAIP1 AVPR1A B2M B3GNT2 BAD BANF1 BCAS2 BEX3 BGN BRD3 BSG BST2 BTF3 BTG2 BUD23 C11orf96 C12orf57 C1QBP C1QTNF1 C1R C1orf54 C5orf24 CACNA1C CACNB2 CACYBP CALM1 CALM2 CALR CARMIL1 CASQ2 CAV1 CAVIN1 CAVIN2 CAVIN3 CCDC85B CCL2 CCL8 CCND1 CCT3 CCT4 CCT5 CD151 CD59 CD63 CD9 CD99 CDC42EP1 CDK4 CDKN1A CFL1 CHCHD10 CHCHD2 CHCHD4 CHMP2A CHMP5 CHST2 CHURC1 CIAO2B CIRBP CISD1 CKS1B CLEC11A CLIC1 CLPP CLTA CLTB CNBP CNGA1 CNN3 COLEC11 COQ10B COX14 COX4I1 COX4I2 COX5A COX5B COX6A1 COX6B1 COX6C COX7A1 COX7A2 COX7B COX7C COX8A COXFA4 COXFA4L2 CPE CRHR2 CRIP2 CSDC2 CSNK2B CSRNP1 CSRP1 CST3 CSTB CTSD CTSF CTSO CUTA CWC15 CYBA CYC1 CYCS CYGB DAD1 DBI DCN DCXR DDAH2 DDB1 DDIT3 DHPS DHX15 DKK3 DLC1 DMD DNAJA1 DNAJA2 DNAJB1 DNAJB4 DNAJB9 DNAJC27 DNTTIP1 DPM3 DRAP1 DUSP1 DUT DYNLL1 ECI1 EDF1 EDNRB EEF1A1 EEF1D EEF2 EFEMP2 EGR1 EHD2 EID1 EIF1 EIF1AX EIF3E EIF3F EIF3G EIF3H EIF3I EIF3K EIF3L EIF4A1 EIF4A2 EIF4A3 EIF5 EIF5A EIF6 ELOB ELOF1 EMC4 EMP2 EMP3 ENO1 EPB41L1 EPHX1 ERH ESD EZR FABP4 FABP5 FAM162A FAM174A FAU FBL FBXO21 FDFT1 FFAR2 FFAR3 FKBP1A FKBP2 FNDC3B FOS FOSB FRY FTH1 FTL FUS FXYD1 FXYD6 GABARAPL2 GADD45A GADD45B GADD45GIP1 GAPDH GHITM GJA4 GLO1 GLRX5 GNG11 GNG5 GOLGA2 GPAT2 GPR4 GPR42 GPX4 GSTK1 GSTP1 GTF3C6 GUK1 H2AJ H2AZ1 H3-3A H3-3B H4C3 HAUS5 HCFC1R1 HDDC2 HERPUD1 HES1 HEXB HIGD1B HIGD2A HINT1 HIP1 HLA-A HLA-B HLA-C HLA-E HMGB1 HMGN1 HNRNPA0 HNRNPA1 HNRNPH2 HNRNPK HNRNPLL HNRNPM HRC HSP90AA1 HSP90AB1 HSP90B1 HSPA1A HSPA1B HSPA5 HSPA8 HSPA9 HSPB1 HSPD1 HSPE1 HSPH1 IDH3G IDI1 IER2 IFI16 IFI27 IFI27L2 IFI44L IFI6 IFIT1 IFIT3 IFITM1 IFITM2 IFITM3 IFNGR1 IFRD1 IGFBP4 IGFBP5 IGFBP7 IL6 IMMP2L IMPDH2 ISCA2 ISG15 ISYNA1 ITGB1 ITM2B ITM2C JTB JUN JUNB JUND KALRN KCNAB1 KIAA0040 KIF13A KIF5B KLF4 LAMP1 LAMTOR4 LAPTM4A LARP7 LDB3 LDHA LDHB LEPROT LGALS1 LGALS3 LGALS3BP LGMN LMNA LPL LPP LRRC59 LRRC8C LSM2 LSM7 LY6E MAFF MAGED2 MAGI1 MDH2 MDK MED13L MFAP1 MFGE8 MGLL MGP MGST3 MICOS10 MICOS13 MIF MMADHC MOB4 MOCS1 MRFAP1 MRPL12 MRPL24 MRPL32 MRPL41 MRPL57 MRPS22 MSC MSN MT-ATP6 MT-CO1 MT-CO2 MT-CO3 MT-CYB MT-ND1 MT-ND2 MT-ND3 MT-ND4 MT1A MT1E MT1M MT2A MTHFD2 MYADM MYC MYDGF MYH11 MYL12B MYL9 NAA38 NACA NAP1L1 NCAPH2 NCOA2 NDN NDRG2 NDUFA1 NDUFA11 NDUFA12 NDUFA13 NDUFA2 NDUFA5 NDUFA6 NDUFA7 NDUFB1 NDUFB10 NDUFB11 NDUFB2 NDUFB4 NDUFB7 NDUFB8 NDUFB9 NDUFC1 NDUFC2 NDUFS2 NDUFS3 NDUFS4 NDUFS5 NDUFS6 NDUFS8 NDUFV1 NDUFV2 NES NEXN NFIA NFKBIZ NIPSNAP2 NME1 NME4 NMRK2 NOP10 NOP53 NOTCH3 NPC2 NPM1 NQO2 NR4A1 NSA2 NT5C3B NUCB1 NUCLEOLIN NUPR1 NXT1 OAS1 OAZ1 OAZ2 OSTC PA2G4 PALLD PARK7 PCSK1N PDCD5 PDE3A PDGFA PDHB PDLIM1 PEBP1 PFDN5 PFN1 PGAM1 PGF PGRMC1 PHB1 PHGDH PHLDA1 PHPT1 PICALM PKDCC PKM PLAC9 PLEC PLP2 PMF1 PNRC1 PODXL2 POLD2 POLE4 POLL POLR1F POLR2J POLR2L PPDPF PPIA PPM1L PPP1R11 PPP1R12B PPP1R14A PPP1R15A PQBP1 PRDX1 PRDX2 PRDX3 PRDX4 PRDX5 PRDX6 PRELID1 PRKG1 PRKN PRMT1 PRMT9 PSAP PSMA1 PSMA2 PSMA4 PSMA7 PSMB1 PSMB2 PSMB4 PSMB6 PSMC1 PSMC5 PSME1 PSMG2 PTBP1 PTMS PTPRG PTRHD1 PUF60 PYURF RAB34 RAB3A RAC1 RACK1 RAN RASAL2 RASD1 RASSF1 RBCK1 RBM3 RBM8A RERE RGS16 RGS5 RGS6 RHEB RHOA RHOB RHOC RNF130 RNF181 RNF5 RPL10 RPL10A RPL11 RPL12 RPL13 RPL13A RPL14 RPL15 RPL17 RPL18 RPL18A RPL19 RPL21 RPL22 RPL23 RPL23A RPL24 RPL26 RPL27 RPL27A RPL28 RPL29 RPL3 RPL30 RPL31 RPL32 RPL34 RPL35 RPL35A RPL36 RPL36A RPL37 RPL37A RPL38 RPL39 RPL4 RPL41 RPL5 RPL6 RPL7 RPL7A RPL8 RPL9 RPLP0 RPLP1 RPLP2 RPN2 RPS10 RPS11 RPS12 RPS13 RPS14 RPS15 RPS15A RPS16 RPS17 RPS18 RPS19 RPS2 RPS20 RPS21 RPS23 RPS24 RPS25 RPS26 RPS27 RPS27A RPS27L RPS28 RPS29 RPS3 RPS3A RPS4X RPS4Y1 RPS5 RPS6 RPS7 RPS8 RPS9 RPSA RRBP1 RSL24D1 RSU1 RYR2 S100A11 SAP18 SARS1 SAT2 SBDS SCAND1 SDC2 SDHD SELENBP1 SELENOP SEPTIN4 SEPTIN7 SERBP1 SERF2 SERPINH1 SERTAD1 SF3B5 SH3BGRL3 SIGIRR SIVA1 SKP1 SLC12A2 SLC25A3 SLC25A5 SLC25A6 SLC2A3 SLC3A2 SLC43A3 SLC8A1 SLMAP SMDT1 SMIM30 SNCG SNRPB2 SNRPC SNRPD2 SNRPD3 SNRPE SNRPG SNRPN SNU13 SNX3 SOCS3 SOD1 SORBS2 SOX5 SPARC SPCS1 SPCS2 SRI SRP14 SRSF2 SRSF3 SRSF9 SSPN SSR4 SSU72 STOM SUCLG1 SUMO1 SUMO2 SYNPO2 SYPL1 TAF7 TAF9 TAGLN2 TBCA TCAIM TCEAL9 TCIM TEAD2 TECR TGFB1I1 TGFBI TIMP1 TKT TM4SF1 TM9SF2 TMA7 TMC6 TMED2 TMEM106C TMEM109 TMEM126B TMEM141 TMEM14C TMEM18 TMEM205 TMEM230 TMEM273 TMEM50A TMEM59 TMSB10 TMSB4X TNFSF12 TOMM20 TPI1 TPPP3 TPT1 TRAPPC1 TRAPPC2B TRIR TSNAX TSPO TTYH1 TUBA1A TUBA1B TUBB TUBB4B TUFM TXN TXNIP UBA52 UBB UBC UBE2S UBL5 UFD1 UQCR10 UQCR11 UQCRC2 UQCRFS1 UQCRH UQCRQ UTRN UXT VAMP2 VASN VIM VKORC1 VPS28 WNT6 WWOX YBX1 YIPF3 YPEL5 YWHAB YWHAE YWHAQ YWHAZ ZBTB16 ZFHX3 ZFP36 ZFP36L1 ZNF638 ZNG1A
Column: Table1.xlsx-hca_ffar_deg_smc-gene

Paper: PMC12040890 (part 1 of 2)
